Paper: PMC5033653 (part 9 of 20)
Gene lists read by software from the paper's tables and supplementary files (Rummagene). Names were converted to human gene symbols, whatever the organism studied; row order is not kept.

Column: NIHMS753666-supplement-2.xlsx-pSB285-GENE_IDS_CANONICAL
Genes (2160): HLA-A, PSG1, FAM174C, OGFR, IQCF1, SLC46A2, SORL1, ATXN1, OR5T3, DST, GAGE12J, PATJ, ANXA4, VEGFA, AKAP12, GPX1, E2F2, RBSN, ZC3H4, UNC45B, ACOXL, WDR24, ALG13, NTNG2, OR51S1, AKAP11, HMCN1, PLCB3, ERAP2, LILRA6, IFRD2, ILK, TENT5A, IDI1, CLEC4F, HLA-B, PEX5, SPOCK2, C2CD4C, BTN3A3, PEX6, MAN2C1, SCAMP2, VPS13C, HS3ST4, SLC19A1, CYP2D6, UBTD2, ZNF626, UGGT2, DAB2IP, APTX, ECPAS, ANO6, SFMBT2, CFAP52, NPIPA5, CELSR2, KRT77, SERPINB6, XKR9, KRTAP5-3, PITPNA, CX3CL1, POTEM, NBPF1, NLN, FAM8A1, ZNF214, ELP4, IL1RAPL2, CEP162, HDGFL2, GCSH, ITIH6, PER1, KREMEN2, AFAP1L2, ATRNL1, CFI, CFLAR, GPR39, BBS12, PER3, ANKK1, ZNF514, IMPDH2, AUTS2, MCTP1, NPC1L1, ESPNL, HSF1, C14orf39, ARHGEF7, KIAA1210, RPL3L, FAM151A, ZBTB20, WDR20, RCN1, ZNF572, NOTCH2, EP400, TRMT5, QRICH2, SLC9B2, SP9, INSR, KIAA1586, FOXO6, OR10H1, MLYCD, BCKDHB, MED4, OR10H5, OR4B1, KRTAP19-1, PARP1, DLEC1, NUP210, EPYC, VCX, ZBTB11, KDM5D, ZNF778, FMO3, TDRD7, MAGEC1, PAEP, AP3B1, GSPT1, ZNF808, PRAMEF10, PTGDR, SLC22A15, GGA1, JAG2, TMPO, SEC63, TBC1D9B, INSM1, ZFP62, DIP2B, OR8G5, TOM1, ARHGAP17, ERLEC1, ZNF707, COL28A1, CD164, HABP2, IVL, ZCCHC2, HHIPL2, GAN, CYP4A11, FUT2, MKRN1, KRT2, ZNF613, SPEN, C12orf42, GSS, TRIM44, TRPM1, LRIF1, ARID1B, OR2A5, LRBA, ALK, CEP126, SLAIN1, TRMT13, ZDHHC7, RFWD3, FMOD, C2orf69, BICD2, PTPRB, IQGAP1, KBTBD8, RIC3, NISCH, IFIH1, MYH9, NOTCH4, HGF, AADACL3, GGA2, CDK11B, URI1, NABP2, MAGI3, TNK2, CFAP43, CLIP1, TASOR2, DCST1, VASN, MTHFD2L, EME2, SCRN3, TAL1, RP1L1, PLBD1, COL8A1, EPHA2, KAT6B, HNF4G, HRNR, CYP1A2, ZNF343, CCDC40, CCDC63, VAMP5, C3orf62, CCDC170, TF, WDR1, CARD9, SLC25A47, KTN1, HDLBP, TRPM7, LRRC53, POLE, NHP2, GABRR1, FBXO24, AKAP9, MUC20, ZIC5, TAP1, ALKBH3, H1-2, AFTPH, DAPK1, TAFA3, ARHGAP5, DNAH8, USP17L18, SEL1L2, ZWINT, KRTAP9-1, SPR, THADA, FANK1, SLC2A7, MTCL1, SREBF1, PIGN, AP4E1, TRPM2, PPP1R9B, TBC1D22B, PTPN21, LRP12, ANXA6, MUC17, LRRC43, TSPEAR, ANXA10, MAU2, P2RX6, GAGE2A, SH3GLB2, EPSTI1, ZPBP, ADPGK, AK9, GFI1B, SLC47A1, CHST13, NLRP1, SH3GL3, USH2A, TSC2, DHX35, KCNN3, TAF1A, ATM, ZFP69B, HLA-DQB1, PCDHGA7, ROS1, IGFBPL1, PLEKHG6, ZNF366, NT5E, ZNF708, KIF26A, MECP2, ETV3L, GPR18, TNR, FABP4, SNX14, KRTAP4-8, MCM4, ACKR3, BRINP1, UBXN4, FAT3, SMYD3, OR8K5, DENND4A, DGKQ, KCTD11, TNS1, FOXK2, APLP2, PCDHA9, IL17C, BRD4, TLN1, APOL2, IGSF8, DISP2, WAS, MARCHF9, FBXL14, HLA-C, ASCL2, NHS, P2RX7, LRP1, FBXO27, PRDX5, IQCN, MAMDC4, ERICH6, TARS1, POLA1, SLC9A9, LRRC38, TEX2, DRG2, FBRSL1, HSD11B2, LRGUK, BRF1, HNRNPUL2, SCARF1, FAAP100, FZD6, CPED1, FAM185A, NFIC, TJP3, KMT2C, LRRTM1, TAF6L, NKAPL, DNAJC21, POLR3A, BMP2K, FBF1, AKR7A3, FNDC3B, RABL2B, SEMA4G, ELMO1, USP17L17, DENND2D, FAM91A1, TAF1B, ARHGAP4, OGFOD1, ZNF107, LIMK2, KRT78, BCL7B, FANCA, ASPN, APOBEC4, NCOA6, TCAF1, PICK1, HAP1, PON3, PLA2G1B, ZDBF2, DSCAM, AKAP6, OTOP1, KRT36, ARHGEF28, TRIM24, FAM217B, FREM2, ZNF71, KY, SCTR, HAUS1, CRYBA1, KRTAP5-8, NRG1, IDH2, PPP1R27, BEND7, AQP10, NACAD, AK3, FOSL1, SHPK, AMPD1, SENP6, ANK2, KMT2E, CPNE1, GRB7, CHIA, RAD21, KRTAP9-8, UGT2B4, UNKL, CARTPT, ZNF443, ASMTL, UBAP1, SEC16A, MAN2B2, KIF14, TTYH3, SIGLECL1, ATXN2, SLC16A5, TECTA, OR5M3, SARM1, BPGM, C10orf71, PCDHB15, MCC, MYH7B, CAPNS1, PARP8, CRYZL1, APC2, LRRC37A, CLBA1, OR10AG1, ZNF212, FCHO1, GPR137, IL6, RBM10, CNNM3, SERINC1, R3HDM2, MKS1, TGOLN2, PCED1A, OR14K1, CNTNAP3, GLIPR1L2, KMT5A, STEAP1, RBFOX2, PLXNB3, TEX38, CHGA, MCM3, NIN, INSRR, ZFHX4, MAST2, ITGB2, LRRC26, APOBR, ZNF224, SLC49A3, MISP, GLP2R, CSF2RB, BTN2A1, UCMA, CHD8, PCNT, DPH2, CDHR5, MYBPC3, AFDN, GAB2, SFT2D3, PTDSS2, SH3BP1, EFL1, OLFML2A, POMT2, LLGL1, CAPG, SMPD1, PGAP6, VEZF1, TRIM11, PLXND1, CA8, MMP16, LIMCH1, FLACC1, AHNAK2, PWWP2A, CLCN2, INTS15, ULK4, PPM1D, KRTAP10-12, PILRB, FER, PPEF2, GALNT12, TAF4, ZAN, NCF2, TSHZ2, UTS2R, ADH6, ZNF644, TXNDC2, RABL6, IL17RA, TIGD4, MTMR11, SPATA2L, MOGS, WRAP73, NEK3, ZBED5, CFAP90, UBXN1, OR52E6, UPK1A, ZBED1, MBNL2, EPS8, BTC, FRY, RAD54B, DNAJB7, ARR3, IZUMO4, KIF2B, F5, BAZ2B, GOLGA1, AHR, CFAP141, APOB, ANKRD7, ZXDB, MYRIP, OR2D2, SMARCA4, RBAK-RBAKDN, KDM4D, CADPS, DHCR7, LRRIQ1, RADIL, CDK11A, SLC44A1, NKX2-6, MRGPRX4, WFDC1, SOBP, UBE3D, SCN4A, CUL4B, NRG3, MRPL49, ZNF230, ADGRF1, CARD10, LRRC31, ZNF729, MPRIP, INTU, TLE2, DDI1, F12, CLHC1, WDR81, CLEC4E, LAMA2, ABCA3, C1orf94, TSHZ1, ZSCAN22, PPM1N, MELTF, OR8J3, ANKRD30B, GPR139, SPRR3, ZNF853, IGSF9B, PLEKHF1, TARDBP, CDCP2, GAGE10, KIR2DL3, LTN1, ITPK1, CGNL1, RPS6KA1, RECQL, LAMB2, RAP1GAP2, FOXD4L3, ATN1, NDOR1, WDR93, NCSTN, GCAT, ARAP3, PRRT2, PCP2, PCDH15, CYP2C19, KRTAP4-7, NUTM2F, IBTK, DENND2B, GPATCH3, DAAM2, PDE11A, GP1BA, OR2H1, YEATS2, ELOVL4, PILRA, FBLN2, EIF4E3, PHKG2, SNTB1, IGFBP1, BABAM2, CLIP3, SPRY4, LVRN, ZNF57, FRMPD1, SPANXC, RASAL3, FAM110C, COQ8A, SIRPG, GRIN2A, BCR, FREM3, ADAMTSL3, SMG6, POLK, SLC6A16, ADGRV1, KIAA0586, CYP3A5, TNFRSF11B, SF3A2, SPATA6, KRTAP10-8, SPAG16, OR51I1, TONSL, POLRMT, KLK5, FGL2, BAIAP3, LETM1, SENP3, CHUK, LRRC3C, MEF2A, MYB, FAXC, SLC9A6, ZDHHC11, OSBPL7, IQCC, KIF5B, TRIM40, RC3H1, ADAM33, GPRIN2, ACAD11, CHST15, NMRK1, OBSCN, UTRN, TRIM36, ZNF543, UGT1A9, POU2F1, ZMYM5, LNP1, FHOD3, NALF1, ACACB, BRCA2, PMEL, NPIPB13, LAMP1, FPGS, KIF15, ATP1B4, EGFL7, MUC16, EPS8L1, ELANE, RETREG1, C2CD4A, FAM161B, ENDOU, TNNC1, MRPL13, TGFBI, RPGRIP1L, GDE1, SHMT1, PLVAP, ZMAT1, PAX2, CDC42EP3, TRIM58, DENND2C, DISC1, SACK1F, KANK1, PUS7L, FCSK, GPBP1, NOS1, GOLGA8O, RBPJL, ZNF786, CHAC2, TNRC18, LAMA4, NOP9, TGM6, TBC1D17, USP44, SNAI3, RNPC3, AR, PI16, AHRR, HSPG2, CEP120, PHF12, RNF17, MLKL, OR2F1, NCAPD2, FOXF2, ANAPC1, PLEKHM3, MANSC1, EXD3, CLPB, ZDHHC8, ZNF623, IGF2R, IREB2, GSDME, NPC1, CETN1, FLG2, VPS13A, PAK1IP1, CSF2RA, CPSF1, DIP2A, AHCTF1, TMEM79, IQUB, SLC12A2, TTI1, NUAK1, NIPA1, CRYL1, ADGRA3, TSNAXIP1, DNAH9, ERCC4, IL1R2, CDR2L, ODAD1, RBM44, NIPBL, EPOR, AGAP5, HYDIN, NR6A1, S100PBP, SMOC2, PRR12, CCDC88B, ZNF419, ZMIZ2, RAF1, MAGI2, HLA-DQA1, TG, OR4L1, ZNF665, OSBP2, POTEE, CLCN1, CNGA2, ACADM, COL6A1, UBAP2L, OR51A4, GPR61, SLC34A1, KATNIP, APBA2, SPICE1, DOCK3, KRTAP1-1, BICRA, ZSCAN5B, GCKR, TFAP2C, TOX, KRTAP4-11, WDR90, ARVCF, C5orf58, CCDC60, ARID5A, CERT1, RAD9B, CNTN5, MYO7A, TREM2, PCLO, TACC2, MARCHF6, ANKRD30A, RTEL1, TRPV6, AQP9, TARBP1, FSIP2, CCRL2, FNDC1, LIMS2, CASZ1, TENM2, HSP90AA1, PGBD4, ZC3H13, FASN, MUCL3, UBXN6, LRRC17, ZNF571, MRPL2, IL1RAPL1, SDK1, SIX3, BICDL2, RPTN, CAPN14, SURF2, ZNF286A, MUC1, RRBP1, ADGRG4, ZNF132, CLIP4, LMO7, POU6F2, CNDP1, GDF11, KIAA0040, RNF19A, SPAG8, CPXM1, PDE4D, RBM27, SV2A, DNAH5, PLIN4, TSSK2, ZNF526, PAX4, MMP1, FOXO1, HPSE, LAMB3, FANCG, FRMPD2, TUBE1, SLIT2, SLX4, FSTL3, INHA, PTCH1, FOXP4, KRT10, ALPK1, MERTK, ROBO3, ABHD17A, GPR87, SENP5, NUDT12, PLG, LRP1B, SHISA7, C2CD3, TTLL7, ATP13A3, LDHA, FOXD4L5, TK2, WNT11, TYW3, NEXN, FBN2, AXL, NEBL, CAPN15, KLF4, RHCE, MUC6, CLEC18A, BCL11B, TP53AIP1, ACER1, XIRP2, MYO5B, TENM1, C1orf87, AKR1C3, GJE1, SPG11, NAGLU, ZNF502, CYB5R4, ADAMTS18, ACTR5, NEK1, CRBN, FOXD4L1, ZC3H18, RBM33, USP6, UTP14A, TRAK1, PPM1M, CEP164, NUP153, TIMCC, AGAP4, SLC22A14, ADGRE1, OGDH, CD163L1, ATXN3, SLC22A10, BLNK, TEX14, IL21R, PRKDC, CYP2B6, PRDM12, XYLT1, SPDL1, AP3M2, ACTL8, ITCH, PIK3R1, DDX20, MYO15A, NLRP6, PPFIA1, SAMD1, ZBTB32, UNC80, TMEM117, AGRN, DNASE2, KIAA0319L, INF2, DNASE1L2, ZNF880, SIDT1, MUC21, PLEC, CTBS, AKAP8, LGALS13, PRR23A, KRTAP2-2, SLC34A3, SNX9, CD46, BSPRY, FREM1, PRAMEF1, METTL16, NUP107, CCDC148, CASKIN1, SSH2, WDR62, SLC60A2, PRCC, TC2N, NPIPB12, CWH43, RNPEP, GMIP, BIRC6, TAAR6, TSLIG2, GOLGA8S, SHROOM3, SLC22A31, WDR27, TPSB2, ZNF469, AGBL3, DOK5, RAD50, NDUFB11, AP3M1, SLCO4C1, TNRC6C, BAHD1, MZT2B, KIAA1549L, WSB2, OR2L13, GJA3, PLIN1, GATD3, AMHR2, ARG2, ADGRA2, OR6M1, ZC3H3, ESX1, TRIM39, MIB2, SPRN, BDNF, OR2T35, SLC12A1, DCAF8L2, ODR4, CBY3, TMEM253, PRB4, PDZD2, EML4, ZNF835, CEP170B, CHD3, CDC7, RNF111, FSCB, SLC2A4RG, CAT, THRSP, ASH1L, HK1, INVS, STARD7, TMEM131L, ACAA1, SUN2, CXCL2, CUL4A, PRX, CAPN3, GABRR2, POR, GID4, NPIPB11, MEGF11, BCAS1, ASTN1, WARS1, TIGD1, DPP7, NAALADL2, PLPP6, NLRC5, DUOX1, C1QL2, GHRL, HSPB3, ZNF875, LRRC37A2, OR4F17, MADCAM1, TPRX1, TUBGCP6, ZNF575, KLHL20, SAA4, USF3, NUP214, SMC2, SRBD1, C6orf132, ARHGAP21, HDHD5, OPALIN, SHC2, TEX13B, PLEKHH3, EFR3A, ZNF20, IQGAP2, GAD2, RERE, SLC6A15, ARAP2, SPATA6L, HDGF, CD109, PRB1, NOMO1, COL9A2, RBMXL3, ZNF98, MUC22, HCN3, SPDYE1, TRPM5, CENPB, NDUFV3, ADAM29, TTC7A, CNMD, IRF2BPL, CCDC88C, TMCO4, AREL1, GGTLC2, RAD54L2, ZNF429, RAB11FIP1, SPRED2, NBPF6, CDH5, P2RX5, VPS41, CEP192, ADCY10, EMSY, TXNDC12, LAMA5, SPECC1, SEC24D, AGXT2, ARHGEF5, PRG4, KRT18, DRD4, OR2T4, MCF2, CFAP61, PRTG, SLC27A4, FAN1, AGL, CRAMP1, GHSR, SI, ZNF681, DNAJC13, PIKFYVE, ISCU, PDILT, ZNF276, VWA2, BRI3BP, KDM4C, PKD1, BTBD2, MAP3K10, MICAL2, SPATA13, NTSR1, RLBP1, C11orf24, DRAXIN, SPTA1, GEMIN5, TCTN3, CNTRL, WDR19, FUT1, COG7, WASL, SH2B3, IGSF10, ROPN1L, RSRC1, C1QL4, CRNN, NEFH, ZNF106, SUSD6, EML6, SPNS3, TGFBR3, MRPS12, VPS13D, DCDC1, RYK, GAPVD1, H1-8, CHD1L, COL27A1, FEZF1, CCDC136, NCR3, MAEL, R3HCC1L, ENAM, KIF1A, SIX6, WAC, ITPR2, DLX6, SLC22A23, ERG, ITIH5, SF3B1, ZSCAN5A, FLT1, GPR17, ATP2C2, LIPT2, SSC5D, MESP1, GRAMD4, KIF18B, UNC79, SLC45A1, PRSS21, ARPC1B, MCM7, ZNF879, ANKDD1B, NUP98, GNPAT, GPSM2, RNF103, UBTD1, ARSD, SCAF4, ATP2A2, VWA1, SORBS3, CFAP57, SLC9B1, ADAMTS4, ZNF732, ADAMTSL1, CLK2, FAT2, PABPC3, AKNAD1, MRTFB, TPRG1L, LIAT1, KIR3DL1, CDHR1, POTEF, ZNF837, ZBTB38, FAM209B, DNAH7, PHKB, ANGPTL6, IPO11, ACTL6B, WWC3, NANS, KRTAP10-1, RHBDL2, GSTO1, CCDC14, CEMIP2, ZNF90, TDRD5, PRAMEF2, HERC2, KCNK13, MOV10L1, ULBP3, MPDZ, UBN1, RAD51AP1, PATE3, OR2A7, DCHS1, IGFL1, GP1BB, SETD6, MTERF1, CNPY4, TOP6BL, SLC37A4, PLA2G3, ZXDA, FHDC1, SETD4, TANK, PKDREJ, TFCP2, USP49, PCDHB12, CITED4, OSGIN1, CNOT2, FAM47C, EZR, METRNL, HELZ2, ZP2, SRCAP, NIT1, WIPF3, EEF1D, TAAR2, TMEM255B, DSG3, MARF1, CASR, DLX5, GZMM, RAI1, FRS3, MN1, KRTAP5-5, SUGCT, GLRA1, ARHGEF40, PDZRN4, ITGA11, CFAP44, CASP14, FOXL1, KRTAP5-10, POU6F1, EPS8L2, GTF3C4, TNXB, TPSAB1, RIPOR2, DUOXA2, TLR5, DDR1, CDKL3, GON4L, PELP1, XRRA1, RNF19B, DNAH17, PRRT3, ZNF506, INTS4, OR4K15, MUC7, FHL3, KIF13B, DPY19L2, DDX4, PIK3C2A, GOLGA8H, SETD7, FAM120B, SMARCA2, AGAP3, CAPN5, SKOR1, ZNF318, HTT, SPMIP8, SECISBP2, KLC2, ZFYVE26, PTPRQ, LIFR, PLA2G4D, HBZ, OCA2, ZNF66, WDR83, BCL6, SSTR1, AFG2A, EPX, LSM14A, SAMD7, TKFC, CFAP65, ADRA1D, IGFN1, KRTAP5-7, TBX21, CMYA5, HOXB2, ZNF565, POM121, IVNS1ABP, ANKRD33, UHRF2, ZSWIM4, MROH9, KRTAP4-16, IGSF22, NUTM2D, TTC28, PADI1, ATRN, SIL1, HLA-DQA2, FAM222A, CAPN1, PCDHGA12, MFAP3L, ROR2, KIF17, HIVEP3, PIGS, RASGRP3, DDX50, EMC1, ELP1, FLG, POLG, TMPRSS2, MUC19, TMEM38A, AMIGO2, MGAT5B, BCORL1, LUC7L2, TMEM52, PSG9, EYS, ATRX, CLEC6A, MYO1H, BRD10, ENDOG, ENGASE, METTL9, TYRO3, WDR89, DPT, ABCA13, TMEM184A, IFI44L, MDC1, EXD1, NXNL1, IL10RA, MEI4, TRPM3, ZNF664, TBC1D30, NFE2L3, MYO9B, DNAH1, ERFE, ADAMTS14, EBLN2, CYP27A1, HERC1, AHCY, TNPO1, LMF2, SURF6, ATP1A3, KRT86, DMBT1, MC2R, NCKIPSD, FAM227A, DMRTA2, LRIG2, GPSM1, ZCCHC4, RASA4B, CR1L, ZFHX3, ZNF566, AHNAK, FRYL, HDDC2, EPHA7, GABPB1, MTA1, COLEC12, MDH1B, C11orf91, GAS2L3, STRN3, OTOA, HIP1, TUBGCP4, LARGE2, RAD51D, RECQL4, LRIG3, INSYN2A, CEP41, TRPV4, CHRNA2, ANKRD6, POLB, ATAD2B, POTEG, CHL1, RGPD3, IGDCC4, CTC1, CCDC86, RALGAPB, RBM17, AHDC1, HDAC5, TRIM45, GRIP1, TOR1AIP1, GLT6D1, VCX3B, URGCP, LMTK3, PRAMEF4, CTU2, ADAM12, TICAM1, ZNF850, OR1J4, CAPSL, MAGEB6, HMMR, SCAF1, KRTAP10-2, ZBBX, ZC3H11D, ELL, EVL, SVEP1, CSN2, SLC29A4, SEMA3D, ABTB1, VRK2, PTPN5, HAPLN3, HAL, PNPLA7, LTBP4, ZNF700, XRN1, AVEN, UBR3, HENMT1, FAM47A, NOTCH1, CABP5, SLCO1A2, RGS22, ATP2B3, DNAAF2, SPATC1, ZNF615, BUB1, INPP5F, NAV2, DUSP19, ZC3H14, ESRRA, GAREM2, TBP, VWF, VGLL3, MOK, RTP5, HSF4, CCDC62, CMTM8, FNIP1, CCDC177, CACNA1A, DIS3L2, MVK, MYO1D, TPSD1, ARHGAP32, HOOK1, ABTB2, NPIPB6, FUCA1, GOLGB1, RTP1, FADS6, INPP4A, TCFL5, NOM1, PHLPP1, ABCG5, APMAP, REV1, PLPP5, MTARC1, ELFN1, ST6GALNAC2, SHANK3, PPRC1, ALDH18A1, ZNF235, SLAMF8, SH3RF3, ADHFE1, MEX3D, CACNB1, VIT, TMEM147, FBXW2, FUCA2, NCAPH, RNF40, ARAP1, CFAP54, KRTAP5-1, USP34, AXIN1, GOLGA8Q, MUC4, POTEH, SYNE2, ZC2HC1A, KIF19, SPTB, DROSHA, POGZ, SVIL, C7orf25, GOLGA8M, CCNB3, IQSEC3, SESN2, DHRS7C, CLPP, SLC7A11, FRMPD3, HLA-DRB5, TLN2, TUBB8B, MTIF2, SCGB3A1, NRG2, TSR1, SYT11, ZNF587, BLTP2, CCDC178, KDM6B, KDM2B, ZNF780A, TTN, SERPINA6, MRPL16, SLITRK1, TBC1D23, ZNF677, OR10H3, CLCA2, SHANK1, OR4K13, ALX1, TMEM80, ADAMTS7, ARHGAP22, SESN1, RGS9BP, SLC16A7, VPS8, MBD2, IFT172, MCF2L2, DKK1, CACNA1D, GOLGA5, RIPOR3, RPGR, KRT83, CD300E, PGC, HP1BP3, PKHD1, SPEM2, OTP, ERVV-2, TRIOBP, HROB, DSPP, RSBN1, FASTKD2, KRTAP5-4, TMEM154, ACR, TNS3, SP8, MYOM1, TPTE2, LMOD1, CCNJL, SAAL1, C9orf72, ERICH5, RNF31, ZNF384, SHOC1, MGST1, CFAP100, MAML3, PCDHB10, ZBTB49, SLC24A3, FAM186A, PWWP3A, ZNF683, PRSS36, MYH6, KRT1, DNAAF10, CHCHD10, PLCD1, COL6A3, MYOF, TMEM128, SOX17, PHKG1, CHRNB2, ADAMTS2, DZIP1L, PPP6R2, B4GALT7, HECTD4, AMBP, DEUP1, MUC12, GNLY, TET2, ANHX, NCOR1, SLC2A8, CNTROB, ZFAND4, IPO5, SLC7A2, TRIM74, NPY1R, OR3A1, PIGO, LEMD3, MSH6, CALML5, PPARGC1B, OR2T34, ARK2N, LUZP1, E2F4, MMRN1, LGR5, CLEC16A, RHO, ACOT12, ZNF350, MBOAT2, RARRES1, CYP39A1, CUX1, TMF1, FANCF, PRR11, PCNX2, FOXN3, CNTNAP3B, AP5Z1, DOT1L, CGREF1, RNMT, PRB2, MSH3, GPR42, ASXL3, NEB, DNAH6, AGMO, SYNE1, DNAH10, GAL3ST2, SMC1B, MAPK8IP1, CAPN12, STK11IP, USP8, ZNF540, BAG4, PGGT1B, URB1, ZNF736, ABCA6, CCDC73, SPTBN5, CCR4, SCYL1, MORN1, FAAP20, EID2, ASPM, ZKSCAN7, PITPNM2, NOC4L, MAGI1, KBTBD7, KIF9, GMNC, PPP1R3A, ASCL1, HLA-DRB1, SERPINA3, GCNA, TM4SF18, FBN3, MYO7B, NFIA, KPNA6, ZNF714, PRR36, ADAMDEC1, ZBTB1, SERGEF, LCORL, ALMS1, TRIM5, CEP85, NKX2-3, PRRC2C, GSTK1, GRIN3B, CTBP2, SOS2, CPS1, PLXNB1, OR4D9, BLM, GPER1, KIF27, DGKZ, IGFBP2, AFF1, SLC12A4, OR11H1, CBX2, IL3, EIF2S3B, IL17RE, COL14A1, DBH, IFT46, TMEM39B, MARCO, PLEKHA5, ATF4, RIPPLY1, DRC7, CPNE2, RCAN2, PIEZO1, USP4, NOP16, PARD6B, KLHL6, IP6K1, TMEM121, MDGA1, TTF1, TOMM40, KRTAP4-2, TRIM31, FNBP4, SOX18, KDELR3, BSN, SORD, PCDHA4, ZNF284, KRTAP9-2, TMEM150B, KL, GEN1, VCX3A, MBD3L3, SALL3, RNF5, WDR25, ECM2, ASTN2, PCDHGB4, EVX2, TRPA1, CRIP3, MRPS9, LPA, ARPP21, SMC6, GOLGA6D, OR4X2, NR1D2, RASGEF1B, OR10G3, LRRC7, RP1, SLC9C1, FMNL1, PLIN3, GGN, ZNF772, PCDHB14, ANO5, CSMD1, GUCA1C, SYCP2, ATP6V1C2, TAF1L, D2HGDH, LURAP1L, HRCT1, CERS3, ANKZF1, CPZ, ZNF81, MUC2, ZSWIM6, FBXL22, BEAN1, HNRNPD, SMG8, FIS1, DNAH3, SPTY2D1, ZNF749, ZNF180, TEDC1, CAPN11, LPIN1, PYGM, VSIG10L, RNF25, FANCD2, SLC25A31, ANKLE1, MTR, ZNF585B, ABHD16B, MTRR, TCHH, MAST3, FOXA1, ERO1A, CXCL10, SYT15, OR6B1, PLEKHN1, MEP1B, IPO9, ABCA4, TSPO, SYT6, ZNF674, GDF7, ZXDC, SETD1B, ZNF792, DNAH11, SCN1A, PDE12, LRSAM1, WDR45B, MBD5, TMC8, AMY2B, AP2A2, NEMF, C10orf67, CPEB2, MMACHC, PTPRN2, ZNF16, OXER1, CNOT6L, SPEG, IQSEC2, TMPRSS7, C5orf47, RLF, CCDC7, JAG1, ADAMTS13, PPP2R3A, KRTAP4-9, ZSCAN10, PIPOX, CATSPER3, MSLN, NCOA2, CFAP46, CDKL5, TJAP1, RNASET2, OR11G2, SLC12A5, HCK, MYF6, LEFTY2, SDC3, ATP6V0A1, PKHD1L1, CACNA2D1, CTSC, ZNF208, BCAS3, MYLK, MEAK7, PROSER2, ESR1, ZNF519, ABL2, PTPRZ1, POFUT2, SYNJ2, FNDC5, C6, SPEF2, NEUROD1, ATXN7, NGDN, ATAT1, GCNT7, ARHGAP10, BAZ1A, THEM4, HGSNAT, BTBD7, NCF1, FOXM1, MUC5B, SLC2A4, AJAP1, SARDH, POU4F1, DSG2, FLVCR1, ING1, PAPLN, TYMP, DAO, MCM3AP, C16orf96, P3H2, PODXL, CENPV, NKAPD1, DTX4, CHD9, LCTL, ANKRD18A, ENTPD2, PPHLN1, GLI3, POLR1G, PAX1, RPL14, PKD2L2, GBE1, PALB2, TDG, TRIP11, EFNB1, EMILIN1, SNAP91, AFMID, TEKT4, ABCC4, EGFLAM, KCNC3, MPEG1, SIRPA, RAMP3, PRKRA, DHRS2, URB2, OR2T2, SAPCD2, ASPH, LENG1, CYP2R1, MAP9, EDIL3, SLC26A1, OR6J1, UPF2, DNAAF5, PPP1R21, RLN2, RPS6KA5, SEL1L3, UGT2B11, ALOX15B, SDK2, CDCA2, JPH1, MYH13, GAK, AGAP6, BLVRB, ARMCX4, ZNF141, GOLGA8N, PLEKHA8, MIS18BP1, ZNF93, FCGR2A, HSPA14, LRCH4, UQCC1, FAT1, CCDC125, ZNF783, NDUFV2, SHISA9, PHAX, LGI3, NSUN3, PRDM9, MCF2L, TCHP, APC, LRP2, MAFA, TSPYL6
